Paper: PMC8010752
Source: Rummagene, which extracts columns of genes from supplementary tables. Genes are given as human symbols even where the study used another organism, and not in the table's order.

Column: media-1.xlsx-NK_cellls-Unnamed_5
Genes (18): CD38 KLRK1 CX3CR1 CD19 ITGAE IL7R CD244 CD14 TIGIT NCAM1 KLRC1 KLRC2 ENTPD1 B3GAT1 CD69 CD27 CD2 KLRB1

Column: media-1.xlsx-Treg_cells-Unnamed_5
Genes (16): CCR5 ITGAE ICOS CXCR3 CD8A CD101 CD69 CCR6 TIGIT CD4 CCR7 TNFRSF18 IL7R CTLA4 ENTPD1 TBX21

Column: media-1.xlsx-Myeloid_compartment-Unnamed_5
Genes (16): C5AR1 THBD CD14 MRC1 CD163 CD5 CD80 NCAM1 CD19 CD38 CX3CR1 IL3RA CD274 CD40 CLEC10A CD86
